Paper: PMC11988278
Source: Rummagene, which extracts columns of genes from supplementary tables. Genes are given as human symbols even where the study used another organism, and not in the table's order.

Column: IFON_A_2477974_SM2528.docx-0-Fusion_Gene
Genes (8): KDR, MET, ALK, EZH2, RET, EWSR1, BCR, ROS1
